Gene lists read by software from the paper's tables and supplementary files (Rummagene). Names were converted to human gene symbols, whatever the organism studied; row order is not kept.

Genes (293): ABCA5, ABCC3, ABCC4, ABLIM3, ADGRA1, ADRB2, AGBL4, AHCY, AHI1, ALCAM, ALDOC, AMIGO2, ANKFN1, ANXA2, ARHGEF10L, ASAP3, ASIC2, ATP2A3, ATP2B4, ATP6V1G2, BAIAP3, BIRC3, BOK, BSPRY, C1QTNF2, C2CD4B, C2CD4C, CA10, CACNA2D3, CALY, CAMTA1, CAMTA2, CAPS2, CASZ1, CCBE1, CCDC24, CCDC68, CCL19, CCNB1IP1, CD163L1, CD2, CD69, CD9, CD96, CDH19, CDT1, CFAP43, CGN, CGNL1, CHD5, CLEC4E, CLMP, CLSTN1, CLU, CNTN1, CORO2A, CPEB4, CPLX3, CPNE7, CREG2, CRH, CROT, CRYGD, CTAG1A, CYB561, CYB5R2, CYP3A4, CYSTM1, DBH, DDC, DIRAS3, DKK3, DLC1, DLX5, DMRTC1, DNAJC5G, DNASE1L3, DNER, DOCK3, DPP6, DUSP22, DUSP3, EBF1, ECEL1, EPHA5, EPS8L1, ERBB3, ERICH3, FAXDC2, FBXO2, FMO3, FNDC5, FREM1, FUCA1, GABARAPL1, GABRA5, GAP43, GCGR, GCH1, GDPD5, GFRA3, GLDC, GMPS, GP1BA, GPR162, GRID2, GRIN3A, HECW1, HID1, HK2, HMGCL, HOXD10, HPCAL4, HPDL, HS3ST5, HS6ST3, HYDIN, IL18, IL7, IL7R, ITGA8, ITGAD, ITK, KATNAL1, KCND2, KCNIP4, KCTD19, KIAA0319, KIAA0513, KIRREL3, KLHDC8A, KLHL14, KLRB1, KLRG2, KNDC1, KRT19, KRT33A, LCP1, LGALS2, LMO3, LRGUK, LRRN1, LRRTM4, LTB, LY75, MAL, MAP1A, MAP7D1, MC4R, MDGA1, MIA, MYC, MYCN, MYOZ3, NAV3, NCAN, NEGR1, NGFR, NHSL3, NPFF, NPHP1, NPPC, NPW, NR3C1, NRCAM, NTRK1, NXPH1, OPTN, OSBPL3, PAICS, PALM3, PCDH20, PCSK1, PCSK2, PGM2L1, PHGDH, PID1, PIK3CD, PINK1, PITHD1, PKHD1, PKIB, PLCD4, PLXNA4, PLXNC1, PMP22, PNMT, POF1B, PPP1R17, PPP1R1A, PRDM2, PRKCB, PRPH, PRUNE2, PSAT1, PSD2, PTGDS, PTGER4, PTN, PTPRF, PTPRH, PTPRZ1, PUS7, RAB15, RAB37, RAB3B, RAMP3, RASGEF1A, RCAN3, REEP6, RFLNA, RGS5, RGS7, RGS9, RHCE, RNF11, ROPN1, ROPN1B, RPL22L1, RSPH4A, RSRP1, S100B, SAMD9, SCG2, SCML4, SCN7A, SCPEP1, SEMA3E, SERPINA5, SLAMF8, SLC18A1, SLC18A2, SLC1A5, SLC22A4, SLC30A3, SLC37A1, SLC38A5, SLC7A4, SLCO3A1, SLCO4A1, SMO, SNX10, SORBS2, SOWAHA, SOX6, SPAG6, ST6GAL2, STK32A, STX12, SUSD5, SV2B, SYNC, SYNM, SYT13, TAFA1, TAFA5, TARP, TEKT2, TEX15, TH, TICRR, TIMD4, TLN2, TMEFF2, TMEM107, TMEM132C, TMEM255A, TMEM97, TMIE, TNFAIP3, TNFRSF25, TNNI3K, TP63, TPPP3, TRAT1, TRIM36, TRIM54, TRIM55, TRPV2, TTC39A, TUBB2A, TWIST1, UBD, UNC5D, VAMP3, VAX2, VSTM2A, VSTM2L, VWCE, WNT4, XKR4, ZFPM2, ZNF695
Column: Table3.XLSX-工作表1-Unnamed_0
Caption: Click here for additional data file

Paper: PMC8691574
